Paper: PMC10877684
Source: Rummagene, which extracts columns of genes from supplementary tables. Genes are given as human symbols even where the study used another organism, and not in the table's order.

Column: mmc1.pdf-0-Unnamed_0
Genes (35): ARHGEF11 BASP1 CCR7 CCR8 CD109 CD177 CTLA4 DYSF EREG GNA15 HMOX1 IL1RN ITGAX MEFV NEU4 PELI1 PIK3AP1 PPP4C RARG RFX2 RUBCNL S1PR4 SEC24D SEC31B SECTM1 SLC22A4 SLC24A4 SLC7A11 SLCO4A1 SPI1 TIMP1 TNFRSF4 VDR VEGFA ZNF704

Column: mmc1.pdf-1-Unnamed_1
Genes (14): AGPAT4 ALKBH1 B4GALT5 FDXACB1 GK IRAK2 MYO16 PAK3 PPP4R2 RIPK4 SCML1 STK3 TDRD9 ZFYVE16

Column: mmc1.pdf-2-Unnamed_1
Genes (7): CCR7 CD4 CD69 CD8A IL7R PTPRC TNFRSF9

Column: mmc2.xlsx-Sheet1-Supplementary_Table_S2_List_of_genes_positively_correlated_with_HOMA-IR_Pearson_correlation_coefficient_0_8_p-value_0_05
Genes (156): AGPAT4 AMPD2 AP3M2 ARF6 ARID3B ARRB2 ATG4D ATOSB ATP1B3 ATXN7L2 BAG3 C2orf66 CARD19 CCZ1B CD99 CDA CEP120 CLASRP CLCN7 CMTM3 CNP COPA CREM CRK CRTC2 CRY1 CSNK1D CTLA4 CYBA CYTH1 CYTH2 DDA1 DENND1A E2F4 EIF2AK1 EIF4E ELL2 EMP3 FGF6 FOSL1 FTH1 FUBP3 G0S2 GADD45G GNA15 GOLGA8B GPAT3 GPR137B HBP1 HMOX1 HNRNPU HRK IKBKB IL4R IPMK ITIH6 KCNN4 LAMA1 LCP2 LIF LUC7L MAN2A2 MAP1LC3B2 MBOAT7 MCM8 MKRN1 MOB2 MORF4L1 MRGBP MT-CO2 MT-ND6 MTF1 MZT2B NBPF8 NFIL3 NOD2 NOMO2 NRIP3 NSMCE3 NUS1 OR4C11 ORMDL3 PADI6 PDLIM7 PHF1 PIK3AP1 PLEKHM2 POLR2H POR PPIF PPP4C PPP4R2 PQBP1 PRKRIP1 PTPN11 PTPRC PTPRE R3HDM4 RAB5IF RFXAP RNF31 RNPS1 RRP36 RXRA S1PR4 SART1 SEC24A SEC24D SEC31B SECTM1 SEMA4B SERPINB9 SIPA1L1 SLC10A3 SLC24A4 SLC34A2 SLC39A8 SLC43A2 SLC7A11 SMAP2 SNF8 SPHK1 SRRT STARD7 STX11 TAF2 TBXA2R TDRD7 TMEM184B TNFRSF25 TNFRSF4 TNFSF12 TOMM40L TPM4 TPST1 TRIM25 TRIP10 TXNL4A UBA2 UCK1 USP11 USP15 USP32 USP8 VDR WDR37 XBP1 YKT6 YWHAE ZBTB35 ZFYVE16 ZNF263 ZNF281 ZNF596 ZNF688 ZNF837
